Source: Rummagene, which extracts columns of genes from supplementary tables. Genes are given as human symbols even where the study used another organism, and not in the table's order.

Genes (17): ACAD8, ANTXR2, ASGR1, CNTN4, ENTPD6, GIP, GLRX, HTRA1, IGFBP1, IL18R1, IL1RN, INHBA, MXRA8, RBL2, SERPIND1, TCN1, TFF1
Column: v1.xml-Table_2-Entrez_gene_symbol

Genes (46): ADA2, ADAMTSL1, ADAMTSL2, ANTXR2, ART3, ASGR1, ASPRV1, AZGP1, CADM2, CCDC126, CD5L, CDH3, CHI3L1, CLEC3B, CNTFR, CRHBP, CSF1, CTSD, DNAJB9, EGFR, EPHA1, FAM20A, FSTL3, GHR, GLRX, GUCA2B, HPGDS, HS6ST2, HTRA1, IGFALS, IL18R1, MAGI2, MXRA8, MYL6B, NEGR1, PCDH10, PPP4R3A, PTGDS, RGMB, RTN4R, SIGLEC12, SLITRK4, SOD3, TCN1, THBS2, VASN
Column: v1.xml-Table_3-Entrez_gene_symbol

Paper: PMC13024324
